Paper: PMC5619837
Gene lists read by software from the paper's tables and supplementary files (Rummagene). Names were converted to human gene symbols, whatever the organism studied; row order is not kept.

Column: ppat.1006632.s009.docx-0-Gene
Caption: to those in non-stimulated cells, with HPRT as housekeeping gene. Primers are listed in **S1 Table**  Primers for real-time PCR.(DOCX)  Click here for additional data file
Genes (6): GLUD1, HK2, HPRT1, PFKP, GLS, MTOR
